Paper: PMC10806268 (part 57 of 167)
Source: Rummagene, which extracts columns of genes from supplementary tables. Genes are given as human symbols even where the study used another organism, and not in the table's order.

Column: mmc5.xlsx-h_all_v2022_1_Hs_symbols-Unnamed_153
Genes (1272): ABAT, ABCA1, ABCB1, ABCG2, ABL1, ABRAXAS1, ACADL, ACAP2, ACD, ACKR3, ACP6, ACTA1, ACVR1, ADAM15, ADAM17, ADAMTS15, ADAMTS20, ADAMTS9, ADCY1, ADCYAP1R1, ADGRE2, ADIG, ADIPOQ, ADM, ADORA1, ADRB1, ADRB3, ADSL, AFDN, AFG2A, AGBL5, AGER, AGT, AHR, AHSG, AIDA, AIF1, AJM1, AKAP4, AKAP8L, AKR1C3, AKT1, ALDH1A1, ALKBH5, ALOX15, AMIGO1, AMPH, ANAPC16, ANGPT4, ANKH, ANKRD1, ANO5, ANO6, AOAH, AP2A1, AP2B1, AP2S1, AP3S1, APBA2, APBB1, APCDD1, APCS, APOA1, APOA4, APOA5, APOC2, APOC3, APOE, APP, APPL1, ARAP2, ARF6, ARFGAP2, ARFGEF1, ARG2, ARHGAP24, ARHGAP25, ARHGDIB, ARHGDIG, ARHGEF2, ARID1B, ARL13B, ARNT2, ARRB2, ARRDC3, ASB15, ASB3, ASCL1, ASIC3, ASXL1, ATF2, ATF6, ATG13, ATG3, ATG5, ATOH1, ATP11C, ATP13A2, ATP13A4, ATP1A2, ATP1B2, ATP2A1, ATP5F1A, ATP5PB, ATP6AP1, ATP6V0A4, ATP6V0D1, ATR, AVPR2, B3GAT3, B4GALT1, B9D1, BABAM1, BACH2, BARD1, BBS1, BCAR3, BCAS3, BCCIP, BCL2, BCL2L2, BCL7A, BCR, BDNF, BEX1, BID, BMERB1, BMP10, BMP15, BMP4, BMPR1A, BMPR2, BRAF, BRCA1, BRCA2, BSCL2, BTBD8, BTC, BTN3A1, C11orf65, C17orf75, C1GALT1C1L, C1QTNF1, C3, C5AR2, C9orf72, CACNA1C, CACNA1D, CACNB1, CACNB2, CACNG6, CADM1, CALB2, CALM1, CALM3, CAMK2G, CAMSAP1, CAPRIN2, CAPZA3, CARD8, CASP1, CASP2, CASP3, CASP6, CASP7, CASP9, CASTOR1, CATSPERQ, CAVIN4, CBFB, CBLB, CCDC124, CCDC63, CCL15, CCL2, CCL25, CCL5, CCN2, CCN6, CCND1, CCND3, CCNE1, CCNJ, CCNT1, CCSAP, CD274, CD300A, CD46, CD68, CD86, CDC14A, CDC16, CDC42, CDC42EP4, CDC6, CEACAM20, CELF6, CENPI, CEP250, CEP290, CES1, CFAP107, CFAP157, CFAP97D1, CHD7, CHKB, CHMP1A, CHMP4B, CHMP7, CHP1, CHRNB3, CIT, CKMT1B, CLASP2, CLCF1, CLCNKA, CLDN11, CLDN3, CLDN4, CLIC1, CLIC2, CLNK, CLNS1A, CLOCK, CMA1, CNGA4, COL22A1, COL3A1, COL4A2, COL4A6, COMMD1, CORO1A, CORT, COX6B1, CP, CPAP, CPNE6, CRACR2A, CRELD1, CRHR2, CRKL, CRY2, CRYGS, CSGALNACT1, CSK, CSNK1D, CSNK1E, CSNK2B, CST6, CUL2, CUL3, CUX2, CX3CR1, CXCL13, CXCL14, CXCL17, CXCR4, CXXC4, CYLC1, CYP1B1, CYP2J2, CYP39A1, CYP4F2, CYP7B1, DACH1, DAP3, DAPK2, DAPK3, DAXX, DBH, DCHS1, DCLK2, DCUN1D3, DDB2, DDIT4, DDN, DDRGK1, DDX3X, DDX4, DEFA6, DEFB104A, DENND5A, DGUOK, DHCR7, DHX15, DHX29, DHX34, DHX9, DIP2A, DIP2B, DIPK2A, DKK1, DLG1, DNAAF4, DNAH11, DNAJC27, DNAJC7, DNASE2B, DNMT1, DOK7, DPPA3, DPY19L4, DPY30, DPYSL5, DR1, DRD2, DRD4, DRG1, DSCAM, DSP, DTL, DTNBP1, DTX1, DUOX2, DUSP1, DUSP19, DYNC2LI1, E2F8, ECE1, EDN1, EDN2, EDNRA, EEF1A1, EEF1E1, EFNA5, EFNB2, EGF, EID2B, EIF3H, EIF4EBP2, EIF4ENIF1, EIF4G2, ELANE, ELAPOR1, ELAVL4, ELMOD3, EMG1, EN1, ENO2, EP400, EPC1, EPCAM, EPG5, EPHA1, EPHA7, EPHA8, EPHB6, EPO, EPS15L1, EPS8L3, ERBB2, EREG, ERN1, ESAM, ESR1, ESRP2, FABP4, FADD, FAM3A, FAM76A, FANCD2, FASTK, FBH1, FBN2, FBXO31, FBXO4, FBXO43, FBXO45, FBXW5, FCGR1A, FDX2, FERMT3, FERRY3, FFAR1, FFAR4, FGF1, FGF12, FGF13, FGF7, FGF8, FGG, FHOD1, FKBP1A, FLRT3, FLT1, FMR1, FOXG1, FOXL1, FOXN1, FOXO1, FSHR, FUZ, FXN, FYB1, FZR1, GABRA6, GABRD, GAD1, GAMT, GART, GBA1, GCAT, GDF10, GDF2, GDF7, GEN1, GET3, GGT1, GGT5, GHDC, GID8, GIGYF2, GIP, GIPR, GIT1, GJB5, GJC2, GLB1, GLI1, GLRB, GNAI2, GNB2, GNG7, GNL2, GNRHR, GOLGA6C, GOLPH3, GOLT1B, GP1BA, GPAT2, GPC3, GPD1, GPER1, GPSM2, GRAMD1C, GREB1L, GRHL1, GRID2, GRIK2, GRM1, GRM4, GRM5, GRSF1, GSC, GSTM3, GSTO1, GTF2A2, GTF2E1, GUCA2A, GUCY2C, GZMA, H1-10, H2AC4, H2BC14, H2BC15, H3C12, H3C7, H4C11, H4C14, H4C5, H6PD, HAUS1, HBA2, HBB, HCFC1, HCK, HCLS1, HDAC3, HDAC4, HECTD1, HECW2, HES5, HEXIM2, HEY1, HGFAC, HIRA, HLA-DPA1, HLA-DQA1, HLA-DQB2, HLA-DRB1, HLA-DRB3, HLX, HMBOX1, HMGB1, HMGB2, HNRNPA2B1, HNRNPH1, HNRNPM, HOOK2, HOXA1, HOXA2, HPS1, HPX, HRH1, HS2ST1, HS3ST3B1, HSD11B2, HSP90B1, HSPB1, HSPBAP1, HTR7, HTT, HVCN1, HYKK, ID2, IDO1, IDUA, IER3IP1, IFFO2, IFI16, IFI27, IFI30, IFI35, IFNA1, IFNA10, IFNA16, IFNA7, IFT38, IFT74, IGF2, IGSF1, IGSF6, IKZF3, IL12A, IL12B, IL1A, IL27RA, IL4, IL5RA, IL6ST, IL7, IL7R, IMPDH1, IMPG1, INO80, INS, INSRR, IRAK2, ISL1, ITGA1, ITGA4, ITGAV, ITGB3, ITGBL1, ITPR3, IVNS1ABP, JAK3, JUP, KANK4, KAT8, KATNAL1, KBTBD6, KCNA1, KCNA3, KCNA5, KCNB1, KCND3, KCNG1, KCNH1, KCNJ10, KCNJ6, KCNQ1, KCNQ4, KCNV1, KCTD14, KDF1, KIAA0586, KIF13A, KIF14, KIF20B, KIF5A, KIF5B, KIFC2, KLHDC2, KLK5, KMT2A, KNG1, KNSTRN, KPNA1, KPTN, KRAS, KRT17, KRT20, KRT85, KRTAP5-9, LAMA2, LAMP5, LCMT1, LDHD, LEP, LETM1, LGALS1, LGI4, LGMN, LIF, LILRA5, LIME1, LIMK1, LIN7B, LIN7C, LIPE, LIPH, LIPN, LIPT2, LMO3, LOC102723407, LPAR2, LPCAT1, LPCAT2, LRP1, LRP6, LRRC38, LRRC52, LRRC8D, LTA, LTN1, LUC7L3, LY6G6C, LY96, LYAR, LYPD6, MAD2L1, MAGEA4, MAGOH, MAIP1, MAL, MAN1A1, MAP1B, MAP3K10, MAP3K5, MAPK1, MAPK14, MAPK15, MAPK8, MBLAC1, MCM6, MCM9, MCOLN2, MDFIC, MDK, MDM2, MDM4, MEAF6, MED12L, MEFV, MELK, MEN1, MEOX2, MET, METTL2A, METTL3, MFSD2A, MGARP, MGST1, MIS12, MITF, MLH1, MLST8, MMP2, MMP24, MMP8, MMP9, MOAP1, MOGAT1, MPIG6B, MPRIP, MPV17L2, MRM3, MRPL14, MRPL32, MRPL42, MRPL54, MRPS12, MRTFB, MSH2, MSRA, MSX2, MT-ND1, MT-ND3, MTHFR, MTOR, MVK, MX2, MYDGF, MYH9, MYL6B, MYLK3, MYO15A, MYO1G, MYO5A, MYOC, MYOD1, NANP, NAT10, NBEA, NBL1, NCAPG2, NCF1, NCKAP1L, NCOA3, NCOR1, NDE1, NDEL1, NDNF, NDOR1, NDUFA12, NDUFAF2, NDUFB7, NDUFS6, NDUFV3, NECTIN1, NEDD4, NEDD4L, NEFM, NEK2, NELFA, NEMF, NETO1, NEU4, NFAM1, NFASC, NFATC3, NFATC4, NFE2L1, NFE2L2, NFYA, NGF, NHERF1, NIPA1, NIPSNAP2, NIT2, NKD2, NLGN4Y, NME4, NME5, NMNAT1, NMT1, NNT, NOCT, NOD1, NOG, NOL3, NOTCH1, NOX4, NPAP1, NPC1, NPM1, NPPC, NPTX2, NPY5R, NQO1, NR1H4, NRBP2, NRP1, NSD2, NT5C1B, NTNG2, NUDT19, NUF2, NUMA1, NUP155, NUP62, NUP88, NUPR1, OBSCN, OCSTAMP, ODF2L, OPRD1, OR10H1, OR10J1, OR10T2, OR1J4, OR2B2, OR2T12, OR4D2, OR52J3, OR5A1, ORMDL3, OSBPL3, OSM, OSR1, OSR2, OTOG, OTUB2, OTUD7A, OVGP1, P2RY1, P4HB, PAH, PAK3, PAN2, PARP16, PARVA, PBLD, PBRM1, PCDHGA11, PCLO, PCSK4, PDE1A, PDE9A, PDGFC, PDGFRB, PDLIM4, PDPK1, PEA15, PECR, PENK, PFDN1, PFKL, PFN1, PFN4, PGAM1, PGAP3, PGF, PGLYRP3, PGR, PHB1, PHB2, PHF10, PHF13, PHOX2B, PI4K2B, PIGT, PIK3C2A, PIK3CA, PIK3R1, PIK3R4, PINK1, PIP, PISD, PITPNM1, PKP2, PKP4, PLA2G1B, PLA2G6, PLCG1, PLCG2, PLD1, PLD6, PLEC, PLEKHA1, PLEKHG2, PLEKHM1, PLK5, PLPPR5, PNLIP, POLR2K, POLR3H, POMGNT1, POTEE, POU3F1, PPARA, PPARD, PPFIA2, PPIP5K2, PPP1R10, PPP2CA, PPP2CB, PPP2R1A, PPP2R5E, PPP3CA, PPP3CB, PPP3R1, PRCC, PRDM14, PRIMPOL, PRKAA1, PRKACA, PRKAG2, PRKD1, PRKD2, PRKN, PRMT2, PRNP, PROC, PRTN3, PRXL2B, PSEN1, PSEN2, PSMA8, PSMB3, PSMD12, PSME1, PSRC1, PTAFR, PTEN, PTGES, PTGIR, PTGS2, PTK2B, PTPN11, PTPN2, PTPN22, PTPN23, PTPRA, PTPRC, PTPRZ1, PUM2, PVALB, PWWP2B, PXN, PYCARD, QSOX1, RAB12, RAB15, RAB27A, RAB27B, RAC3, RAD51, RAD51D, RAD54B, RAD54L2, RADX, RAF1, RALB, RAP1B, RAP1GDS1, RAP2B, RAPGEF1, RARRES2, RASAL1, RASAL2, RBM4, RBMX, RBX1, RCOR2, RDX, RECQL4, RFC4, RFFL, RFPL1, RGCC, RHBDD1, RHNO1, RHOB, RHOD, RHOU, RHPN2, RIC8A, RILPL1, RILPL2, RND3, RNF13, RNF2, RNF207, RNF213, RNF5, ROBO1, RORA, RORC, RPL12, RPL39L, RPL41, RPP25, RPS11, RPS3, RPS6KB1, RPS8, RPS9, RSAD2, RUNX3, RUSC1, RXFP1, RXRA, RYK, RYR1, RYR2, S100A9, S1PR2, SAC3D1, SAMM50, SBSPON, SCAPER, SCARB1, SCARB2, SCFD1, SCGB1A1, SCN3A, SCNN1B, SCRIB, SDC2, SDCBP, SDR9C7, SEC13, SEC31A, SEC63, SEH1L, SEMA3D, SEMA3E, SEMA4B, SEPTIN7, SERGEF, SERPINA10, SERPINE1, SETD3, SETX, SF3A2, SFRP1, SFXN4, SGK1, SGMS2, SGPL1, SGPP1, SGSH, SH2D1B, SHCBP1L, SHH, SHLD3, SIAH2, SIDT2, SIGLEC5, SIK3, SIN3A, SIPA1L3, SIRT1, SIRT6, SIX4, SLC12A1, SLC16A6, SLC17A6, SLC17A8, SLC18A3, SLC1A1, SLC22A2, SLC23A3, SLC25A22, SLC25A32, SLC26A2, SLC26A4, SLC26A5, SLC27A1, SLC30A1, SLC30A6, SLC30A8, SLC38A5, SLC40A1, SLC44A1, SLC44A5, SLC45A3, SLC47A1, SLC5A2, SLC6A20, SLC8A1, SLC8B1, SLC9A1, SLFN13, SLIT2, SMAD2, SMAD3, SMAD4, SMARCA4, SMARCC1, SMARCD2, SNAP29, SNAPIN, SNCA, SNF8, SNRPF, SNTB1, SNX1, SOCS4, SOD2, SOS1, SOX10, SOX6, SOX7, SOX8, SOX9, SPACDR, SPAM1, SPART, SPATA6L, SPDYA, SPDYC, SPIN1, SPINK1, SPO11, SPP1, SPRED1, SPRY4, SPTA1, SPTBN1, SPTLC3, SRC, SREBF1, SRF, SRPX2, SRSF1, SSH2, SSTR2, STAB1, STAM, STAT1, STAT2, STAT3, STAU2, STK11, STK3, STRC, STRN, STX11, STX1A, STX5, STX7, STXBP1, SUFU, SULT1B1, SULT2A1, SUN1, SUPT3H, SV2A, SYK, SYT11, SYT6, SYTL1, TAAR9, TACR1, TAF5, TAP2, TARBP1, TARDBP, TAS2R46, TBC1D12, TBC1D16, TBC1D20, TBC1D22A, TBC1D22B, TBC1D30, TBC1D9, TBC1D9B, TBCEL, TBL1XR1, TBX21, TCAP, TCERG1L, TCF21, TENM4, TERF1, TERF2IP, TEX12, TF, TFIP11, TG, TGFBR2, THRSP, THY1, TIAM2, TIMM29, TIPARP, TIPE1, TJP1, TLCD3B, TLR1, TLR4, TLR9, TMC6, TMEM14B, TMEM38A, TMEM87A, TMF1, TMOD1, TMOD3, TNFAIP3, TNFRSF4, TNFRSF9, TNIK, TNIP2, TNP1, TOGARAM2, TONSL, TPCN1, TPCN2, TPR, TPX2, TRAF6, TRAIP, TREM2, TREML1, TRIM29, TRIM4, TRIM71, TRIM72, TRMT2B, TRMT9B, TRO, TRPC6, TRPV1, TRUB1, TSLIG3A, TTC5, TTC8, TTL, TTPA, TUBA1C, TUBB3, TUFT1, TWSG1, TXLNA, U2AF2, UBA5, UBB, UBE2D1, UFM1, UGCG, UGDH, UGT1A6, UGT2B15, ULK2, UMOD, UMODL1, UNC5B, UQCRC1, USH1G, USP16, USP44, USP8, VAC14, VAV1, VAV2, VDR, VIL1, VKORC1, VPS4A, VPS72, VSIG4, WASF1, WASHC4, WASL, WBP1L, WDR1, WDR19, WDR41, WDR48, WHAMM, WLS, WNK1, WNT1, WNT5A, WT1, WWOX, XBP1, XCL1, XDH, XIRP1, XPR1, XRCC3, XRCC5, YBX3, YEATS2, YTHDC2, YWHAE, YWHAG, YY1, ZDHHC13, ZDHHC15, ZDHHC2, ZDHHC4, ZFAND2B, ZFP90, ZFPM1, ZFPM2, ZIC2, ZIC3, ZMPSTE24, ZNF257, ZNF296, ZNF358, ZNF420, ZNF675, ZNF787, ZSWIM8, ZW10

Column: mmc5.xlsx-h_all_v2022_1_Hs_symbols-Unnamed_154
Genes (1263): A3GALT2, ABCC11, ABCC2, ABCC8, ABCD1, ABCG1, ABHD17A, ABHD17C, ABL1, ABR, ABT1, ACACA, ACER2, ACO2, ACR, ACSBG1, ACSM2A, ACSS1, ACTA2, ACTG1, ACTL6A, ACTN1, ACTN2, ACTR1A, ACVR1, ACVR2B, ADAM17, ADAM33, ADAMDEC1, ADAMTS16, ADCY2, ADCY9, ADGRA2, ADGRE3, ADGRG1, ADNP, ADORA2A, ADORA3, ADRA2A, ADRB2, ADSS2, AFTPH, AGAP2, AGBL4, AGPAT4, AGPAT5, AGRN, AGTR2, AICDA, AKAP8, AKT1, ALAD, ALDOA, ALOX12, ALOX15, ALOX5, ALPK1, ALX4, AMBP, AMBRA1, AMFR, AMOT, ANGPTL8, ANK2, ANK3, ANKIB1, ANKRD9, ANO6, ANXA1, ANXA6, AP2M1, AP3M1, AP4M1, APBB1, APBB2, APEX1, APLNR, APOA1, APOB, APOBEC3H, APOC3, APPL2, APRT, AQP1, AQP8, AQR, ARAF, ARAP1, ARC, AREG, ARF1, ARF6, ARFGAP3, ARFIP2, ARHGEF9, ARK2C, ARL4A, ARV1, ASB14, ASB2, ASF1A, ASIC1, ATG4B, ATOH8, ATP1B1, ATP1B3, ATP2A1, ATP2A2, ATP5F1A, ATP5MC1, ATP6V0A2, ATP6V1H, ATP7A, ATPSCKMT, ATR, ATRIP, ATRX, AUP1, AVP, AXIN1, AXIN2, AZU1, BAAT, BACE2, BAK1, BARD1, BAX, BBS12, BBS2, BCL11A, BCL2, BCL6, BCL9, BCLAF3, BDKRB1, BDNF, BET1L, BGLAP, BID, BIRC2, BIRC5, BMAL1, BMI1, BMP2, BMP4, BMPER, BMPR2, BOLA3, BPIFA2, BRCA2, BRD4, BRINP1, BRIP1, BTBD3, BTK, BUB1, C11orf65, C1D, C1GALT1C1, C20orf173, C2CD5, CA2, CABS1, CACNA1D, CACNA1E, CACNA1H, CACNA1I, CACNA1S, CACNB2, CACNB4, CACNG5, CADM1, CALCA, CALHM3, CALM1, CASC3, CASP6, CASP7, CBFB, CBR4, CBX5, CC2D1B, CCDC3, CCDC63, CCL1, CCL11, CCL16, CCL28, CCL3, CCL7, CCN1, CCN3, CCNB2, CCND1, CCNL1, CCR2, CCT3, CD177, CD2AP, CD2BP2, CD300LB, CD33, CD4, CD40, CD40LG, CD46, CD47, CDC26, CDC37, CDC42, CDC6, CDK1, CDK10, CDK20, CDK5RAP2, CDK5RAP3, CEACAM1, CEL, CELF5, CELSR1, CELSR2, CEMIP, CENPK, CENPX, CEP20, CER1, CERS5, CFAP276, CFH, CHD7, CHD8, CHEK2, CHID1, CHMP4B, CHMP4C, CHRD, CIRBP, CKMT2, CLASP1, CLCNKB, CLDN7, CLIC5, CLN3, CLN8, CLNS1A, CNP, CNR1, CNTFR, COCH, COG7, COL16A1, COL4A5, COL4A6, COLQ, COMT, COPRS, COPS4, COQ5, COX10, COX4I2, COX7A2L, CPEB2, CPNE1, CREB3L1, CREBBP, CRH, CRIM1, CRISP1, CRK, CRX, CRYM, CSF1, CSNK1A1, CSNK1E, CSNK2A1, CSPG4, CST1, CST11, CST3, CSTA, CTDNEP1, CTNNA3, CTSB, CUL1, CX3CL1, CX3CR1, CXADR, CXCR4, CYB5R4, CYFIP2, CYLC2, CYP7B1, CYSLTR2, DAB1, DAD1, DAG1, DAGLA, DARS1, DAW1, DAZ1, DBNL, DCN, DCTN3, DCTPP1, DDR2, DEGS1, DENND5A, DEPDC1, DES, DGAT1, DHCR24, DHDH, DHFR2, DHH, DHX9, DIABLO, DIAPH1, DICER1, DIP2A, DIPK2A, DKC1, DLG1, DLG4, DLL3, DMD, DNAH11, DNAI3, DNAJA3, DNM1, DNMT3A, DOCK10, DOCK3, DPF2, DPYD, DRD3, DSG1, DSPP, DUSP1, DUSP11, DUSP2, DVL1, DYNC1LI1, DYNLT2B, E2F1, E2F7, ECT2, EDN1, EDN3, EDNRB, EEF1A2, EEPD1, EFCAB7, EFEMP1, EFNB3, EGFR, EGR1, EHD3, EIF3I, EIF4G1, ELANE, ELAVL1, ELL3, EMD, EMP2, ENDOU, ENPEP, ENPP2, EOMES, EP300, EPHA3, EPHA8, EPHB1, EPN2, EPO, ERBB2, ERBIN, ERC1, ERCC6L, ESR2, ETNPPL, EXD3, EXOC3, EXOC8, EXOG, EXOSC1, EXOSC4, EXOSC8, EXT1, F2R, FAAH, FAAP20, FAF1, FAM162A, FAM170B, FAM53C, FANCM, FAP, FAS, FASN, FAT4, FAU, FBXL18, FBXO11, FBXO39, FBXO5, FBXW7, FCER1G, FER1L5, FEZ1, FEZF1, FFAR3, FGD2, FGF10, FGF13, FGF2, FGF20, FGF21, FGF7, FGF8, FGL1, FHDC1, FIS1, FITM1, FKBP1B, FLNB, FLT1, FLT3, FN1, FOXL2, FOXO3, FOXP1, FOXP4, FSTL4, FURIN, FUZ, FXR1, FYN, G6PC2, GABARAP, GABARAPL1, GABARAPL2, GABPA, GABRB1, GAD2, GALNT1, GALNT7, GAP43, GATA3, GBA2, GBGT1, GCG, GDNF, GGA2, GGH, GGT5, GHRL, GIMAP7, GIT1, GJA1, GJA5, GK2, GLE1, GLI2, GLI3, GLIS2, GLP2R, GLRX, GM2A, GMPPB, GNAI3, GNG10, GNG12, GOLGA5, GOLGA6D, GOT1, GP1BB, GPD2, GPM6A, GPR171, GPR65, GPR68, GRIA1, GRIK3, GRIN3A, GRIN3B, GRK1, GRK2, GRM5, GRM6, GRN, GRP, GSN, GSTM4, GSTO1, GTF2B, GTF2E2, GUCA2B, GZMB, H2AC20, H2AC4, H2BC10, H2BC12L, H2BC8, H3C10, H4C12, H4C13, H4C3, HACD2, HBB, HBD, HCK, HCLS1, HCN2, HCRTR1, HDAC2, HDAC4, HDAC6, HECW2, HEG1, HEPH, HERC3, HEY1, HEY2, HFE, HGF, HGSNAT, HHIP, HIF1A, HLA-A, HLA-DPB1, HLA-DQA2, HLA-DQB1, HLA-DRA, HLA-DRB3, HLA-DRB5, HLA-E, HLA-G, HMGB1, HMGCR, HOMER1, HOMER2, HOPX, HOXA2, HOXA3, HPRT1, HRNR, HS3ST3A1, HSD17B13, HSF1, HSPA8, HTR2A, HTR3B, HYKK, ICAM5, ICOS, IFI16, IFNA13, IFNA17, IFNA2, IFNB1, IGF1, IGF2BP1, IGF2R, IGFBP5, IGFBP7, IKBKB, IKBKG, IL10, IL12A, IL12B, IL12RB1, IL18, IL1B, IL20RA, IL23R, IL4, IL6ST, IL7, IL9, ILK, IMPDH2, INCA1, INPP5K, INSIG1, IRF3, IRS1, ITGA2, ITGA5, ITGAX, ITGB1, JARID2, JMJD6, JUN, KANSL1, KAT5, KAT8, KBTBD13, KCNA2, KCNAB2, KCNB1, KCNC1, KCNE1, KCNH2, KCNJ10, KCNJ8, KCNK3, KCNS1, KCNV1, KIF18A, KIF5B, KIFC2, KL, KLC4, KLHL1, KNL1, KPNA2, KRAS, KRT1, KRT76, KRT86, KTN1, LAMB1, LAPTM4A, LATS1, LATS2, LAX1, LCMT1, LCT, LDLRAP1, LEP, LGALS7B, LGALS9, LHCGR, LIFR, LIPG, LIPK, LLGL2, LPAR3, LRG1, LRIG1, LRP1, LRP5, LSM14A, LTA4H, LTK, MAD2L1, MAFB, MAFG, MAGED1, MAL2, MAN2A2, MAP2K6, MAP3K1, MAP3K13, MAP4K3, MAPK14, MAPK3, MAPK8, MAPK9, MAPT, MARK4, MAST2, MBNL1, MBTPS2, MC1R, MCM2, MCM7, MDK, MDM4, MEAF6, MED1, MED12, MEF2C, MEGF11, MEGF8, MEIOB, MEIOC, MEIS3, MEN1, MET, METTL13, METTL14, METTL21C, MIA3, MIEF1, MKKS, MME, MMP14, MMP2, MMP25, MMP3, MNS1, MORF4L1, MRI1, MRM2, MRPL11, MRPL13, MRPL24, MRPL58, MRPS26, MSH2, MSL2, MT-ND2, MT-ND3, MTA3, MTAP, MTBP, MTCP1, MTF1, MTOR, MTX1, MUL1, MYB, MYC, MYD88, MYH10, MYLK2, MYO1E, MYO5B, MYOCD, MYOD1, MYOG, NAB1, NAT10, NBN, NCBP1, NCDN, NCK1, NCK2, NCKAP1L, NCOA4, NCOR1, NCR3, NDEL1, NDFIP2, NDUFB8, NDUFB9, NEDD9, NEFH, NEGR1, NEK2, NEK3, NEK5, NEK7, NEUROD1, NEUROD2, NFASC, NFATC4, NFE2L2, NFKB1, NFRKB, NGFR, NHLRC1, NKX3-1, NKX3-2, NLGN4Y, NLRX1, NNT, NOLC1, NOTCH1, NPPA, NPR1, NR1H4, NR5A2, NRK, NRP1, NRP2, NT5E, NTF3, NTNG1, NUMA1, NUP43, NUP62, NUP88, NUP93, OAS1, OBSL1, ODAD1, ODAD3, OGFOD2, OGT, OLFM2, OPRK1, OR14C36, OR14K1, OR2D3, OR2M4, OR4D6, OR5D16, OR6P1, OR8B2, OTUB2, OTUD5, OXCT1, P2RX2, P4HB, PACC1, PAEP, PAF1, PAIP1, PAK1, PAK5, PALM, PALS1, PAN3, PARK7, PARVA, PAX6, PAXIP1, PCCA, PCDHGA10, PCLO, PCOLCE, PCP2, PCSK1, PCSK9, PDCD10, PDGFA, PER2, PEX19, PFDN2, PFN2, PGAM2, PGAP1, PGD, PGLYRP4, PGR, PHB1, PHB2, PHC1, PHF10, PHF6, PHLDB2, PHPT1, PIAS1, PIGV, PIGX, PIK3CA, PIK3CB, PIK3CD, PIK3R1, PIK3R2, PIN1, PINK1, PIP5K1C, PITX1, PKD1L3, PKN2, PLA2G10, PLA2G1B, PLA2G2A, PLA2G2E, PLA2G6, PLB1, PLCE1, PLCG2, PLD2, PLEC, PLEKHN1, PLGRKT, PLK3, PLPP4, PLPPR5, PLXNA3, PLXND1, PMCH, PNKD, POLR3B, POMGNT2, POU4F3, PPARA, PPARD, PPARG, PPM1D, PPM1N, PPP1R3G, PPP1R9B, PPP2R5D, PPP3CB, PRC1, PRDX1, PRDX6, PRIM1, PRKAA2, PRKACB, PRKCE, PRKCZ, PRKD1, PRKD2, PRKG2, PRMT1, PRMT5, PRNP, PROKR1, PROM1, PROS1, PROX1, PRRT1, PSEN1, PSIP1, PSMB2, PSMC3, PSMD1, PSMD11, PSMD13, PSMD4, PSMD7, PTEN, PTPA, PTPN6, PTPRJ, PTPRZ1, PUS1, PVALB, PVR, QPRT, RAB11B, RAB11FIP1, RAB11FIP4, RAB11FIP5, RAB17, RAB3D, RAB5B, RAB7A, RAB8A, RAC2, RAD9A, RAP2B, RARRES2, RASGRP3, RBM15, RBM20, RBM24, RC3H2, RDH10, RFWD3, RGCC, RHOA, RHOG, RHOV, RNF6, RNF8, ROBO2, RORA, RORB, RPE65, RPGR, RPL36A, RPL39L, RPL5, RPS12, RPS14, RPS27A, RPS28, RPS4X, RPS6, RPS6KA2, RPS6KB1, RPUSD4, RREB1, RRP8, RTF1, RTN4RL1, RUFY3, RUNX1T1, RXRA, RYR2, S100A1, S100A12, SAFB, SALL1, SAMD1, SARM1, SASH3, SASS6, SAT1, SCARB1, SCIN, SCLT1, SCN4A, SCNN1D, SCUBE2, SDHA, SEC14L2, SEC23IP, SELE, SEMA3E, SEMA3G, SEMA4C, SEMA4G, SEPTIN12, SERINC2, SERPINA2, SERPIND1, SESN1, SESN2, SETMAR, SEZ6, SF1, SF3B4, SFI1, SFPQ, SFRP1, SFXN1, SGSM1, SH3BP1, SHARPIN, SHISA8, SHLD1, SHPK, SHROOM1, SIN3A, SIRPG, SIRT5, SIRT7, SKA1, SLAMF6, SLC12A2, SLC12A6, SLC12A8, SLC16A5, SLC17A8, SLC19A1, SLC22A6, SLC24A1, SLC24A4, SLC25A38, SLC26A3, SLC26A5, SLC37A3, SLC39A12, SLC41A3, SLC4A10, SLC4A7, SLC5A10, SLC5A3, SLC6A4, SLC6A9, SLC7A5, SLC8A2, SLC8B1, SLC9A1, SLC9A2, SLC9A9, SLC9B2, SLC9C1, SMAD3, SMAD4, SMAD5, SMAD7, SMARCA5, SMARCB1, SMARCD3, SMC1A, SMC2, SMC3, SMPD3, SNAI1, SNAP23, SNAP25, SNCA, SNF8, SNRPD3, SNRPG, SNTB2, SNX6, SOCS1, SOD2, SORL1, SORT1, SOST, SP1, SPDYE1, SPI1, SPINK1, SPINT1, SPRED1, SPRED3, SPTAN1, SPTB, SPTBN4, SPTLC2, SQSTM1, SRC, SRF, SRPX, SRR, SRSF3, SSBP4, SST, SSTR2, SSX2IP, ST6GALNAC1, STAB1, STAC3, STAP2, STAR, STAT3, STAT5A, STAT6, STEAP1, STK11, STK39, STK4, STUB1, STX10, STX16, STX3, STX4, SUB1, SULT2A1, SUMO1, SUPT4H1, SUV39H2, SYAP1, SYK, SYNPO2L, TACR1, TACR3, TADA1, TAF4, TAF5L, TAF6, TAGAP, TAOK1, TAOK3, TAPBP, TARS1, TAS2R30, TBC1D14, TBC1D16, TBC1D2, TBC1D24, TBC1D2B, TBC1D30, TCL1A, TDRD5, TECPR1, TEK, TEKT4, TELO2, TERF1, TEX11, TFCP2L1, TFPI2, TFRC, THBS1, THRA, TICRR, TIMM8A, TINF2, TLE6, TLR7, TLR9, TLX2, TM4SF4, TM9SF4, TMBIM1, TMEM119, TMEM178A, TMEM186, TMEM198, TMEM47, TMEM97, TMIGD2, TMOD2, TMSB4X, TNC, TNF, TNFSF18, TNNI3K, TNP1, TNP2, TNPO2, TNR, TPCN1, TPH2, TPTE2, TRA2B, TRAF2, TRAF3, TRAF6, TRAPPC12, TREX1, TRIB3, TRIM28, TRIM32, TRIM36, TRIM6, TRIP13, TRMT1, TRPC4AP, TRPM8, TRPV3, TRPV4, TSPO, TTC36, TTLL11, TUBB, TUBB6, TUBB8, TUBB8B, TUBGCP4, TVP23C, TWIST1, TYRO3, U2AF1L4, UBAC1, UBB, UBE2D3, UBXN6, UGCG, UGT2B17, UGT8, UNC5B, UQCRC2, USO1, USP38, USP47, USP50, VAMP2, VAV3, VDR, VEGFA, VEGFD, VIM, VNN1, VPS16, VRK3, VSTM2L, VSX1, VTN, WAS, WDR1, WDR70, WDR81, WIPF1, WNK1, WNT16, WNT3A, WNT4, WNT5A, WNT7A, WTIP, XCR1, YEATS4, YTHDC1, YTHDF1, YTHDF3, YY1, ZAP70, ZBTB16, ZDHHC2, ZFP36L1, ZFPM2, ZIM3, ZNF141, ZNF207, ZNF366, ZNF565, ZNF573, ZNF675, ZSWIM2

Column: mmc5.xlsx-h_all_v2022_1_Hs_symbols-Unnamed_155
Genes (1248): A2ML1, ABCA12, ABCA5, ABCB10, ABCB11, ABCC11, ABCD3, ABHD17A, ABI3, ABL1, ABR, ABRAXAS1, ACE, ACSBG1, ACSL3, ACSM1, ACSM6, ACTB, ACTN1, ACTN2, ADAM12, ADAM17, ADAMTS18, ADCY10, ADCYAP1R1, ADGRL1, ADH5, ADIPOQ, ADM, ADNP, ADORA2A, ADRA2A, ADRB3, AEBP2, AGAP2, AGBL4, AGER, AGO3, AIF1, AKNA, AKR1C3, AKT1, ALDH1A2, ALG5, ALOX12, ALOX5, ALOX5AP, ALS2, AMBRA1, AMOTL1, ANGPTL3, ANK3, ANKRD54, ANKRD9, ANKZF1, ANTKMT, ANXA5, ANXA6, ANXA9, AP2A1, AP3B1, AP4E1, APBB2, APLP2, APOA2, APOE, APP, AQP2, ARAP1, ARFGAP1, ARG1, ARHGAP22, ARHGAP35, ARHGEF18, ARHGEF2, ARID1A, ARID2, ARK2N, ARL3, ARMC10, ARVCF, ASAH2, ASB12, ASB3, ASXL1, ASZ1, ATCAY, ATF1, ATG101, ATM, ATOH7, ATP1A2, ATP2A2, ATP2B1, ATP5F1B, ATP6V1A, ATP6V1E2, ATP6V1G3, ATP7B, ATRIP, ATXN10, AURKA, AVPR1A, AXIN2, B4GALT1, BABAM1, BAG3, BARX2, BAX, BBS2, BBS4, BCL6, BCR, BIN1, BIRC3, BLK, BLVRA, BMI1, BMP6, BMP7, BNIP3, BOK, BPNT2, BTBD9, BTG2, BTG3, BUB3, BUD31, C1QTNF3, C3, CABP5, CACNA1B, CACNA1F, CACNA1S, CACNB3, CACNB4, CACNG4, CADM1, CALHM4, CALM2, CAMK2G, CANX, CAPG, CASC3, CASP3, CASP8, CASS4, CAT, CATSPER3, CAV1, CAV3, CBR1, CC2D1A, CCAR2, CCL11, CCL13, CCL17, CCL24, CCL4, CCL8, CCND3, CCNL2, CCS, CD160, CD36, CD40LG, CD81, CD99L2, CDC20, CDC23, CDC37L1, CDC42EP4, CDC50A, CDK1, CDKL4, CEACAM1, CELF1, CELSR1, CEMIP, CENPC, CEP131, CEP95, CES3, CFAP161, CGAS, CGB7, CHD7, CHMP2A, CHMP3, CHMP4C, CHMP7, CHRNA7, CHST15, CIITA, CIRBP, CITED1, CLDN19, CLEC18B, CLEC4C, CLN6, CLN8, CLU, CNN2, CNOT10, CNR1, CNR2, CNTD1, CNTFR, COL4A3, COL5A2, COPA, COX14, COX5B, CPEB3, CPEB4, CPNE1, CREB3L2, CREM, CRHBP, CRISPLD2, CRKL, CRLF3, CRTAM, CRYGN, CRYZ, CSF3, CSNK1D, CSNK2A1, CSPP1, CST2, CSTB, CTDNEP1, CTDSPL2, CTNNA3, CTNNB1, CTSD, CUL2, CUL5, CWH43, CXCL10, CXCL12, CXCL8, CXCL9, CXCR2, CXXC1, CYFIP1, CYP2E1, CYP3A4, CYP4F11, CYP4F8, DAB2, DACT3, DAXX, DAZ1, DAZL, DBI, DBNL, DCLRE1A, DCTN1, DCTN5, DCX, DDAH1, DDB1, DDX19B, DEFB1, DEFB114, DEK, DERL3, DES, DET1, DHFR, DHX15, DHX36, DIAPH1, DIP2A, DIRAS3, DIXDC1, DLAT, DLC1, DLG1, DLGAP4, DLX1, DMD, DMRTC2, DNAAF1, DNAAF10, DNAH17, DNAH5, DNAJA3, DOCK2, DOCK5, DOCK9, DOK7, DOT1L, DR1, DRD1, DRD2, DRD4, DSG2, DTNBP1, DUOXA2, DUSP3, DVL1, DVL3, DYNC1LI1, DYNLL2, E2F2, EBPL, EDN1, EDN2, EDNRB, EFNA5, EGFR, EGR3, EHBP1L1, EIF3J, EIF4A2, EIF4A3, EIF4G2, EIF5AL1, EIF6, ELAVL4, ELF4, ELMOD1, ELOB, EMC1, EMX2, ENDOD1, ENPP6, EOMES, EPB41, EPB41L3, EPHA1, EPHA4, EPHB1, EPHB2, EPPK1, EPS8L3, ERBB2, ERCC2, ERFE, ESRRA, ETS1, ETV1, EXOSC10, EXT2, EZR, F2, FABP1, FAM107A, FAM3B, FAM3D, FANCM, FASLG, FBLN1, FBN2, FBXL19, FBXW8, FFAR2, FGF21, FGF6, FGF9, FGFR2, FGFR4, FKBP1B, FLG2, FLNA, FLRT3, FLT1, FLT4, FMO1, FMR1, FOLR1, FPGS, FRAT2, FRMD7, FSTL1, FTO, FUS, FXYD1, FYN, FZD5, GABARAP, GABRB2, GABRQ, GADD45A, GAK, GALNT15, GALR3, GAPDHS, GAS1, GBE1, GBF1, GCLC, GFER, GFM1, GHSR, GJA8, GLDC, GLI3, GLTP, GNA11, GNAI2, GNAQ, GNAT3, GNB1, GNB5, GNG4, GNL3, GNL3L, GOLGA8M, GP5, GPI, GPIHBP1, GPLD1, GPM6A, GPR4, GPR68, GRAMD2A, GRB10, GRIK4, GRIN1, GRIP2, GRP, GRPEL2, GSDME, GSK3A, GSK3B, GSN, GSTM2, GSTP1, GTF2F1, GTF2H1, GUCA1ANB-GUCA1A, GUCY1A1, GZMB, GZMK, H2AC21, H2AC25, H2BC10, H2BC12, H2BC14, H2BC6, H3C2, H4C1, H4C14, H4C8, HAAO, HACD1, HAND2, HCLS1, HCRTR2, HDAC2, HDAC4, HERC6, HES3, HES5, HEY2, HHEX, HIF1A, HJURP, HLA-A, HLA-DPA1, HLA-DQA1, HLA-DQB1, HLA-DRB1, HLA-DRB4, HLA-F, HMGN3, HMOX1, HOXA3, HOXA4, HOXB3, HPRT1, HRAS, HRC, HRNR, HS2ST1, HSF1, HSPA2, HSPG2, HTR2C, HTR5A, HTRA3, HYAL2, ICE1, ID2, ID3, IDO2, IER3IP1, IFI16, IFNA14, IFNA21, IFNA4, IFNAR1, IFNG, IFT172, IFT22, IFT81, IGDCC3, IGF2BP1, IGFBP1, IGFN1, IGL, IK, IL11, IL12B, IL12RB1, IL13, IL15RA, IL17RA, IL1B, IL1R1, IL20RB, IL2RA, IL34, IL4I1, IL6, IL7R, IMP3, IMPA1, IMPDH2, INA, ING1, ING5, INO80, INPP5K, INS, INSIG1, INSR, INTS11, IPMK, IRAK3, IRF5, IRGM, IRX3, ISG15, ISLR2, IST1, ISYNA1, ITGA3, ITGA4, ITGAV, ITGB1, ITGB3, ITIH6, IZUMO1, JMJD6, KANK1, KAT2A, KAT7, KBTBD8, KCNA3, KCNAB3, KCNC1, KCNC2, KCNC3, KCNE5, KCNF1, KCNH5, KCNJ11, KCNJ2, KCNJ9, KCNMA1, KCNMB3, KCNS2, KCTD11, KDM2B, KIAA0753, KIDINS220, KIF13A, KIF14, KIF18A, KIF2B, KIF4B, KIF5B, KIF5C, KMT2C, KPNA2, KRT2, KRT39, LACRT, LAMB1, LAMB2, LBP, LDLR, LEF1, LEO1, LGALS7B, LHX8, LHX9, LIMS1, LIPJ, LLGL1, LLGL2, LMAN1, LMO7, LONRF2, LOXHD1, LRRC8A, LRRK2, LRRTM2, LUC7L, LXN, LYN, LZTS2, M1AP, MAD2L1, MAG, MAN2A1, MAP2K6, MAPK1, MAPK8, MAPRE1, MAPT, MAS1, MBD3, MC2R, MCHR2, MCM3, MCU, MDK, MDM2, MECP2, MED1, MEIOB, MELTF, MESP1, MESP2, MFAP1, MFNG, MGAM, MGST2, MID1IP1, MIEF2, MINK1, MITD1, MITF, MKRN1, MLH1, MMD, MMD2, MME, MMP2, MMP26, MMP9, MMRN2, MOB3A, MORC1, MPEG1, MPIG6B, MPP2, MRM2, MRPL13, MRPL18, MRPL9, MRPS24, MRRF, MRTFA, MS4A2, MSH3, MSH6, MT-ND3, MTG2, MTHFD1, MTM1, MTOR, MYADM, MYC, MYH14, MYO1A, MYO1C, MYO9B, MYOD1, MYOM3, MYOZ2, MYSM1, MZT2A, NAB2, NAP1L1, NBDY, NBEA, NCAPG, NCAPG2, NCAPH, NCAPH2, NCBP1, NCK1, NCKAP1L, NCKIPSD, NCOA3, NCOA7, NDFIP1, NDUFA6, NDUFB9, NDUFS5, NECTIN4, NEDD4, NEFH, NEIL1, NEK7, NEUROD4, NEUROG1, NFIL3, NGFR, NHLH2, NINJ1, NIPAL1, NKX2-3, NLRX1, NME1, NODAL, NONO, NOP53, NOS1, NOTCH2, NOX1, NPHP3, NPR2, NPTN, NPTXR, NPY, NR1H4, NR5A1, NRARP, NRAS, NRG1, NRP1, NSD1, NSD2, NSMCE3, NSMF, NSUN4, NT5C3A, NTAN1, NTM, NTMT1, NUCLEOLIN, NUMA1, NUP107, NUP133, NUP43, NUP93, NUP98, OAS2, OC90, ODAPH, OGDH, OGT, OPHN1, OPN4, OR10X1, OR2L2, OR2T34, OR4D11, OR4K1, OR51E2, OR6B3, OR7D4, OR7E24, OR8B8, OTX2, OXA1L, OXSR1, P2RY1, P2RY11, PAFAH1B1, PAFAH1B2, PAK2, PAK3, PAK5, PARP1, PARP9, PARVB, PAXIP1, PBK, PBRM1, PCCA, PCCB, PCDHGA9, PCGF2, PDE12, PDE5A, PDE6C, PDGFA, PDGFB, PDHA1, PDZD11, PELI1, PEX5, PFDN4, PFKFB1, PGD, PHC1, PHC2, PHC3, PHETA2, PI4K2A, PIANP, PID1, PIF1, PIGA, PIGS, PIK3CA, PIK3CG, PIK3R1, PINK1, PITX3, PKD1, PLA2G10, PLA2G15, PLA2G4A, PLA2G4F, PLAG1, PLCG1, PLCG2, PLCXD3, PLD1, PLD6, PLEKHA5, PLEKHM1, PLN, PLXNB1, PLXND1, PML, PNKP, PNOC, POLDIP3, POLE4, POLR2J3, POLR2L, POP4, POR, PPARG, PPARGC1B, PPIB, PPIE, PPP1R9B, PPP2CA, PPP2R5A, PPP3CA, PPP3CB, PPP3R2, PPP4R3A, PRAMEF9, PRDM6, PRDX6, PRF1, PRIMPOL, PRKAA1, PRKACA, PRKACG, PRKAG2, PRKCA, PRKCI, PRKCQ, PRKDC, PRKG1, PRKN, PRPF40B, PRPS1L1, PRPSAP2, PRSS55, PSAPL1, PSEN2, PSENEN, PSMB11, PSMB4, PSMB9, PSMD10, PSMD11, PSPH, PTAFR, PTGES, PTH, PTK2, PTK6, PTPN3, PTPN5, PTPN6, PTPRC, PTPRD, PTPRN2, PTPRO, PYCARD, RAB11FIP5, RAB15, RAB3GAP1, RAB3GAP2, RAB4A, RAB6A, RAB7A, RABGAP1, RAD21, RAD51C, RAD9B, RADIL, RAMP2, RAN, RAP1A, RAPGEF1, RAPGEF2, RARA, RASIP1, RB1, RB1CC1, RBFOX1, RBPJ, RBSN, RELA, RETN, RGCC, RGN, RGS2, RHBDF2, RHOA, RHOD, RHOH, RHOT1, RIF1, RIGI, RIOX1, RND3, RNF11, RNF144B, RNF220, ROBO1, RORC, RP1L1, RPL11, RPL23A, RPL36, RPL36A, RPL5, RPS12, RPS13, RPS4Y1, RPS6KB1, RSL1D1, RSRC1, RTL10, RUVBL1, RXRA, RYK, RYR1, RYR3, S100A1, S100A7, S1PR2, SAA1, SALL1, SAXO1, SCARB1, SCARB2, SCIMP, SCIN, SCN1B, SCN3A, SCN4B, SCN5A, SCNN1G, SDF2L1, SDHB, SEC24B, SEC61A1, SELENOS, SEMA3B, SEMA4D, SEMA7A, SENP1, SEPTIN1, SEPTIN6, SERPINB1, SERPINF2, SESN2, SETD5, SFN, SFR1, SFRP1, SFRP4, SFTPB, SFXN4, SGK1, SH3BP1, SH3D19, SHANK3, SHLD2, SHOC2, SIRT1, SIRT2, SIRT6, SLC11A2, SLC12A3, SLC13A3, SLC16A1, SLC16A4, SLC18A1, SLC22A8, SLC23A2, SLC24A3, SLC26A6, SLC26A9, SLC2A5, SLC33A1, SLC35A2, SLC35B2, SLC35C1, SLC36A4, SLC38A1, SLC38A10, SLC39A12, SLC4A1, SLC4A8, SLC5A4, SLC7A1, SLC8A3, SLC9A3, SLC9A7, SLC9A8, SLC9B2, SLC9D1, SMAD4, SMAD7, SMARCC1, SMARCE1, SMDT1, SMG6, SMPD1, SNAI2, SNCA, SNCG, SNRPG, SNRPN, SNTB2, SNX17, SNX18, SNX4, SNX6, SOAT2, SOCS1, SORL1, SOS2, SOSTDC1, SOX9, SP7, SPANXB1, SPAST, SPATA33, SPDYE4, SPEF1, SPHK1, SPI1, SPINK1, SPINK2, SPINT4, SPIRE1, SPTAN1, SPTB, SRC, SRD5A1, SRD5A2, SRF, SRGAP2, SRPX2, SRSF8, SS18L2, SSBP3, SSNA1, SSTR3, STAT1, STAT4, STC1, STK3, STK36, STMN2, STRADA, STX10, STX12, STX4, STXBP1, SUDS3, SUMO1, SUPT5H, SYK, SYN1, SYNE3, SYNE4, SYNJ2BP, SYNPO2, SYT11, SYT4, SYT7, SYVN1, TAB3, TACR1, TACR3, TAF1, TAF7, TAGAP, TAMALIN, TAPBP, TARM1, TARS2, TAS2R19, TBC1D10C, TBC1D21, TBC1D4, TBCD, TBL3, TBX2, TBX21, TBX5, TCF7L2, TDG, TEK, TENT5B, TENT5C, TERF2, TESK1, TFDP1, TG, TGFB1, TGFB2, TH, THBS1, THRB, THUMPD2, TIE1, TINF2, TMEM182, TMEM38B, TMF1, TMOD1, TMPRSS4, TNF, TNFRSF13B, TNIP3, TNKS, TNRC6B, TNXB, TOGARAM1, TOMM6, TOMM7, TOP1, TPRG1L, TRAF2, TRAF3, TRAF6, TREM2, TREX1, TRIB3, TRIM32, TRIM39, TRIM9, TRIP11, TRPC5, TRPM4, TRPV1, TRPV3, TRPV4, TRRAP, TSC1, TSKU, TSPO, TTLL5, TUBAL3, TUBB2B, TUBB8B, TUBGCP3, TWF1, TWIST1, TWIST2, U2AF2, UBAP1, UBASH3A, UBC, UBE2D1, UBE2E1, UBE2M, UBE2O, UBR5, UCHL5, UCMA, UCP1, UGGT2, UGT1A7, UGT2B4, UIMC1, UMODL1, UNC13C, UNC13D, UNC5D, UNK, UQCRFS1, URAD, UROS, USP32, USP48, USP49, UVRAG, VAMP7, VAPB, VARS1, VASP, VDAC1, VHL, VIP, VPS41, VPS4B, VSIG4, VWA2, VWF, WASF1, WDR19, WDR24, WDR59, WFDC3, WFIKKN1, WIPI1, WNT1, WNT10B, WNT3, WNT4, WNT5B, WNT7A, WRAP53, WRAP73, WTIP, WWTR1, XBP1, XRCC5, XRCC6, YARS1, YWHAB, YWHAE, ZAP70, ZBTB1, ZBTB16, ZC3H11B, ZC3H12D, ZC3H15, ZDHHC7, ZFP28, ZNF385A, ZNF385B, ZNF57, ZPR1, ZRSR2
